Source: Rummagene, which extracts columns of genes from supplementary tables. Genes are given as human symbols even where the study used another organism, and not in the table's order.

Genes (405): ACTL6B ADAMTS18 ADAMTSL3 ADCY4 ADCY8 ADCYAP1 ADD2 ADGRA2 ADHFE1 ADRA1A ALDH1A3 ALDOC ALOX15 ALPL ALX4 ANKRD45 AOX1 APBA1 ARF5 ARHGEF2 ARHGEF25 ATP10A ATP6V0C ATRNL1 B3GAT1 B3GNT6 BARHL2 BCL2 BNIP3 BRSK2 C1QTNF1 CA3 CACNA1A CACNA1C CACNA1G CACNB2 CADPS CAPS2 CARTPT CBLN4 CCDC178 CCDC57 CCK CCNA1 CCND2 CD109 CD200 CD38 CD8B CDO1 CFAP418 CHAF1B CHAT CHGB CHODL CIART CKB CLIP4 CNTNAP2 COL12A1 COLEC12 CPNE8 CPXM1 CRH CRHR2 CRMP1 CTTNBP2 CUX2 CXCL2 CXCL3 CYB5D1 CYP1B1 CYYR1 DCC DHCR24 DKK2 DKKL1 DLK1 DMC1 DMRT1 DNAJC6 DNM3 DPYS DPYSL4 DRC2 DRD1 DRD4 DSG2 EBF1 ECHDC3 EDNRB EFS EIF5A2 ELAVL2 ELMO1 ELOVL2 EMILIN2 EN1 ENKD1 ENTPD5 EPHA10 EPHA5 EPHB1 ERLIN2 EYA4 F2R FAM43B FERD3L FEZF2 FGF10 FGF3 FHIT FKBP1B FLT3 FOXA3 FOXB1 FOXE1 FOXF2 FOXG1 FSCN1 FZD2 GABBR2 GABRA4 GABRB1 GAD2 GALR1 GAS7 GATA4 GATA5 GCM2 GFPT2 GJD2 GNB4 GNG4 GPHN GPR6 GPX3 GPX7 GREM1 GRIA4 GRM1 GRM6 GRP GSC GSC2 GSTO2 GSX1 GYPC H3C12 H3C4 H4C11 H4C12 H4C6 H4C8 HAND2 HBQ1 HCN1 HCRTR2 HLA-G HLF HOXA11 HOXA7 HOXA9 HOXB4 HOXB5 HOXC11 HOXC9 HPSE2 HS3ST3A1 HTR1B HTR4 IRF4 IRF8 ISL1 ITGA8 ITPKB JAM2 JAM3 KANK1 KCNA1 KCNA4 KCNA6 KCNB2 KCNC2 KCNC3 KCNC4 KCNJ2 KCNK9 KCNMA1 KCNQ1 KCNQ3 KCNQ5 KCNS2 KHDRBS2 KLF11 KMT2C KNL1 LHX5 LIMK1 LIN28A LIN9 LMX1A LPIN2 MAP2K2 MAPK8IP1 MEGF10 MICU3 MKX MPLKIP MPP2 MT1E MT3 MYADM MYEF2 MYOD1 NCAM2 NECAB2 NEFH NEUROD1 NEUROG1 NID2 NKX2-2 NKX6-2 NOS1 NOX4 NPR3 NPY NPY2R NR6A1 NRN1 NTNG1 NTRK3 OAT OLIG3 OTP OXCT2 PALM2AKAP2 PAQR9 PAX7 PCDHA13 PCDHAC1 PCDHB15 PCDHB2 PCDHGA12 PCDHGB4 PCDHGB7 PCDHGC4 PCSK1 PDE1C PDE4B PDZRN3 PEG10 PENK PEPD PER1 PEX5L PGAM5 PHOX2A PHYHIPL PLCB1 PNMA1 PODN PODXL2 POU3F1 POU3F3 POU4F2 POU4F3 PPIG PPP1R15A PRDM14 PRKCQ PRMT8 PRSS35 PTGDR PTGFR PTGR1 PTPRN PTPRR PXDC1 PXDN PYGO1 QRFPR RAB31 RAC3 RAMP2 RARRES1 RASGRF2 RASSF1 RAX RECK RFX4 RGCC RHBDD1 RHOBTB1 RHOV RIC3 RNLS RPL39L RSPH9 RSPO2 RUNX3 RXFP3 RXRG RYR2 SALL3 SATB2 SCARF2 SCGB3A1 SCUBE3 SELENON SERPING1 SFRP2 SFXN3 SGPP1 SHOX2 SIX3 SIX6 SLC13A5 SLC19A3 SLC22A16 SLC2A14 SLC32A1 SLC35F3 SLC38A4 SLC5A8 SLC6A15 SLC6A3 SLC9A3 SLIT2 SLITRK1 SMCR8 SMO SMOC2 SNAP25 SNCA SORCS3 SOX11 SOX14 SPAG6 SPARC SPOCK2 SPON1 SRSF7 ST6GALNAC5 ST8SIA1 ST8SIA5 STAC2 STXBP6 SYDE1 SYNM SYT5 SYT6 TBX20 TBX5 TBXT TCERG1L TCF4 TCF7L1 TCP11L1 TERT TET1 THY1 TLX3 TMEFF2 TMEM106A TRH TRIM58 TRPA1 TRPC1 TRPC4 TTYH1 TWIST1 TYW3 UCHL1 UGDH UTF1 VAV3 VAX1 VGF VGLL2 VIM VIPR2 VSX1 VSX2 WHRN WNK2 WNT2 WRAP73 WT1 ZAR1 ZDHHC1 ZEB2 ZFP41 ZFP42 ZIC2 ZNF154 ZNF287 ZNF354C ZNF560 ZNF577 ZNF667 ZNF671 ZPR1 ZSCAN12 ZSCAN29
Column: epi-9-760-s02.xls-Ta_vs_NU-SYMBOL

Genes (736): ABCC8 ACHE ACTA1 ACTL6B ADAM19 ADAMTS10 ADAMTS18 ADAMTS19 ADAMTS5 ADAMTSL3 ADARB2 ADCY1 ADCY4 ADCY5 ADCY8 ADCYAP1 ADCYAP1R1 ADD2 ADGRA2 ADHFE1 ADRA1A ADRA1B ADRA1D ADRA2A ADRB3 AEBP1 AGTR1 AJAP1 ALDH1A2 ALDH1A3 ALOX15 ALPL ALX4 ANKLE1 ANKRD45 ANXA5 ANXA6 AOX1 AP3B1 APC ARHGEF2 ARHGEF25 ARL10 ASTN1 ATIC ATP10A ATP5MC2 ATP6V0C ATRNL1 B3GALNT1 B3GAT1 B3GNT6 BARHL2 BCL2 BDNF BLMH BMAL1 BMPER BNC1 BNIP3 BRINP2 BRSK2 BTBD10 BTG4 C1QTNF1 C1QTNF5 C3orf62 CA3 CACNA1A CACNA1C CACNA1G CACNA1H CACNB2 CADPS CALCA CALCR CAPS2 CARTPT CBLN2 CBLN4 CBS CCDC178 CCDC181 CCDC38 CCDC8 CCK CCNA1 CCND2 CD109 CD200 CD38 CD70 CD8A CD9 CDCA7L CDH13 CDH6 CDO1 CELF6 CERK CFAP100 CFAP418 CFAP46 CGAS CHAT CHGB CHID1 CHODL CIART CIDEA CIMAP3 CKB CLDN11 CLMP CMTM3 CNFN CNN1 CNTN1 CNTNAP2 COL11A1 COL12A1 COL15A1 COL19A1 COL1A2 COL5A1 COL6A2 COL7A1 COLEC12 COMP CORO6 CPNE7 CPNE8 CPT1C CPXM1 CRHR2 CRIP1 CRMP1 CRYBA2 CSMD3 CTNNA2 CUX2 CXCL14 CXCL2 CXCL3 CXCL5 CYP1B1 CYP4X1 CYYR1 DAB1 DAW1 DCC DCDC2 DGKZ DHCR24 DKK2 DLK1 DLX2 DMC1 DMRT1 DMRT2 DNAAF11 DNAJB6 DNAJB9 DNM3 DOC2A DOK1 DPYS DPYSL4 DPYSL5 DRC2 DRD1 DRD4 DSE DSG2 DST DUSP15 DZIP1 EBF1 EBF3 ECHDC3 EDN3 EDNRB EGFR EHD2 EIF5A2 ELAPOR1 ELAVL2 ELMO1 ELOVL2 EMP3 EMX2 EN1 ENTPD5 EPHA10 EPHA5 EPHB1 EVC EYA2 EYA4 F2R FADS2 FAIM2 FAM43B FBLIM1 FBP1 FBXL16 FBXO27 FERD3L FEZF2 FGF10 FGF2 FGF3 FGFR3 FKBP1B FLI1 FLRT2 FLT3 FOXA1 FOXB1 FOXC2 FOXE1 FOXF1 FOXF2 FOXG1 FRZB FSCN1 FZD10 FZD2 GABBR2 GABRA2 GABRA4 GABRB1 GAD2 GALNT14 GALR1 GAS7 GATA4 GATA5 GCM2 GCNT1 GFPT2 GFRA1 GJA4 GJD2 GLDC GLP1R GLT1D1 GNAI2 GNB4 GNG4 GNG8 GPC6 GPHN GPR6 GPR68 GPR83 GPX3 GPX7 GREM1 GRIA2 GRIA4 GRIK1 GRIK3 GRIN2A GRIN3A GRK2 GRK3 GRM1 GRM6 GRM7 GRP GSC GSC2 GSTM2 GSTM3 GSTO2 GSX1 GSX2 GUCY2D GYPC H2AC13 H3C12 H3C4 H4C11 H4C12 H4C14 H4C16 H4C4 H4C6 H4C8 H4C9 HAAO HAND1 HAND2 HBQ1 HCN1 HCN2 HCRTR2 HDAC5 HHEX HHIP HIC1 HLA-A HLA-B HLA-C HLA-G HLF HOXA11 HOXA9 HOXB13 HOXB5 HOXB8 HOXC11 HOXC5 HOXC8 HOXC9 HOXD13 HOXD8 HOXD9 HPDL HPSE2 HS3ST2 HS3ST3A1 HSD17B14 HSF4 HSPA1A HTR1B HTR4 HTR6 HTRA3 HUNK ICAM4 IGFBP5 IL17RA IL6ST IRF4 IRF8 ISL1 ITGA4 ITGA8 ITGB5 ITPKB JAM2 JAM3 KANK1 KANK4 KCNA1 KCNA4 KCNA6 KCNB2 KCNC2 KCNC3 KCNC4 KCNH8 KCNIP1 KCNJ2 KCNK12 KCNK9 KCNMA1 KCNQ2 KCNQ3 KCNQ5 KCNS2 KCNV1 KCTD8 KDR KHDRBS2 KIF1A KIF5A KISS1R KIT KL KLF11 KLF2 KMT2C KNDC1 KNL1 KRT19 LAMA1 LAMA2 LAMA5 LATS2 LHX1 LHX2 LHX5 LIMK1 LIN28A LMX1A LMX1B LPIN2 LPL LRP2 LRRC61 LRRN2 LRRTM1 LTBP2 LYPD5 MAGI2 MAP2K2 MAPK12 MAPK15 MAPK8IP1 MECOM MEGF10 MEGF11 MGAT5B MICU3 MKX MMP16 MMP17 MMP25 MOB3C MOS MPLKIP MPP2 MSX1 MT1E MT1H MT3 MTARC1 MTF1 MTNR1A MX1 MYADM MYBL2 MYEF2 MYH11 MYO3A MYOD1 MYRIP NCAM2 NECAB2 NEFH NEFL NEFM NEK6 NELL1 NEUROD1 NEUROG1 NEUROG3 NID2 NKX2-2 NKX2-5 NKX6-2 NMBR NOS1 NOVA1 NOX4 NPBWR1 NPPB NPR3 NPY NPY2R NR2E1 NR6A1 NRN1 NRSN2 NTNG1 NTRK2 NTRK3 OAF OAT OCA2 OCIAD2 ODAD2 OLFM1 OLIG3 OTOP3 OTP OXCT1 OXCT2 PALM2AKAP2 PAQR9 PAX6 PAX7 PCDHA13 PCDHAC1 PCDHB15 PCDHB2 PCDHGA12 PCDHGB4 PCDHGB7 PCDHGC4 PCGF6 PCSK1 PDE1C PDE3A PDE4B PDGFD PDLIM3 PDZRN3 PENK PER1 PEX11A PEX5L PGAM5 PHACTR3 PHF21B PHOX2A PHOX2B PHYHIPL PLCB1 PLSCR1 PNMA1 PODN POU3F1 POU3F3 POU4F2 POU4F3 PPFIA2 PPM1M PPP1R16B PRDM14 PRDM16 PREX2 PRKAR1B PRKCB PRKCQ PRMT8 PROK2 PRPF8 PRRX2 PTGDR PTGER2 PTGFR PTGIS PTGR1 PTPRN PTPRR PTPRT PXDC1 PXDN PYGO1 QRFPR RAB31 RAC3 RAMP2 RARB RASGRF2 RASGRP2 RASSF1 RAX RBBP8 RBFOX1 RBM24 RBP1 RECK REEP2 RELN REM1 RET RFK RFTN1 RFX4 RGCC RHBDL1 RHOF RIC3 RIF1 RIMS4 RND2 RNF2 RNF39 RORA RPL39L RPP25 RPRML RSPH9 RSPO2 RUNX3 RXFP3 RYR2 SALL1 SALL3 SATB2 SCARF2 SCRT2 SCUBE1 SCUBE3 SERPING1 SFRP1 SFRP2 SFRP4 SFRP5 SHD SHF SIX6 SLC12A7 SLC13A5 SLC16A12 SLC18A3 SLC22A16 SLC22A5 SLC24A3 SLC2A14 SLC2A4RG SLC32A1 SLC33A1 SLC35F3 SLC38A4 SLC5A8 SLC6A15 SLC6A2 SLC6A20 SLC6A3 SLC9A3 SLIT2 SLITRK1 SLITRK5 SMO SMOC1 SMOC2 SNAP25 SNCA SNCAIP SORBS3 SORCS3 SOX11 SOX14 SOX8 SPAG6 SPARC SPATA18 SPDYA SPINT1 SPOCK2 SPON1 SPTB SSBP3 SST SSTR2 ST6GALNAC5 ST8SIA1 ST8SIA5 STAC2 STAR STOM STXBP6 SULT1A3 SULT4A1 SURF6 SYDE1 SYN2 SYNM SYT5 SYT6 TAC1 TACR3 TAFA4 TAL1 TAMALIN TBCA TBCD TBX20 TBX21 TBX5 TBXT TCERG1L TCF4 TCF7L1 TCP11L1 TEKT2 TERT TES TF TFPI2 THBS2 THBS4 THUMPD3 THY1 TIAM1 TLX3 TM6SF1 TMEFF2 TMEM101 TMEM106A TMEM121 TMEM176A TMEM44 TNFRSF10D TNFRSF11B TRAF3IP2 TRH TRIM58 TRPA1 TRPC1 TRPC4 TSPEAR TSPO TTC12 TTYH1 TWIST1 UBTD1 UCHL1 UGDH UNC5A UPF3A UPK3A UTF1 VASH1 VAV3 VAX1 VGF VGLL2 VILL VIM VIPR2 VSTM4 VSX1 VSX2 WHRN WNK2 WNT2 WRAP73 WT1 ZDHHC1 ZFP28 ZFP41 ZFP42 ZIC2 ZNF132 ZNF154 ZNF285 ZNF341 ZNF354C ZNF501 ZNF546 ZNF551 ZNF560 ZNF577 ZNF606 ZNF667 ZNF671 ZNF677 ZNF70 ZSCAN12
Column: epi-9-760-s02.xls-Inv_vs_NU-SYMBOL

Genes (451): ABCC8 ACHE ACTL6B ADAM19 ADAMTS10 ADAMTS18 ADAMTSL3 ADARB2 ADCY4 ADCY8 ADCYAP1 ADD2 ADGRA2 ADHFE1 ADRA1A AJAP1 ALDH1A3 ALOX15 ALPL ALX4 ANKLE1 ANXA5 AOX1 APC ARHGEF2 ARHGEF25 ASTN1 ATP10A ATP5MC2 ATP6V0C B3GAT1 B3GNT6 BARHL2 BCL2 BMAL1 BRSK2 BTBD10 C1QTNF1 C1QTNF5 CA3 CACNA1A CACNA1C CACNA1G CACNB2 CADPS CAPS2 CARTPT CBLN4 CCDC178 CCDC181 CCDC38 CCDC57 CCDC8 CCK CCNA1 CCND2 CD109 CD200 CD38 CD70 CD9 CDH6 CDO1 CDX2 CFAP100 CFAP418 CFAP46 CGAS CHAT CHCHD10 CHD5 CHID1 CHODL CHRFAM7A CHST3 CKB CLIP4 CNFN CNN1 CNTN1 CNTNAP2 COL11A1 COL12A1 COL15A1 COL4A1 COL5A1 CPNE8 CPT1C CPXM1 CRHR2 CRMP1 CSMD3 CTNNA2 CUX2 CXCL2 CXCL3 CYP1B1 CYP4X1 CYYR1 DCC DKK1 DKK2 DLX2 DMC1 DOC2A DPYS DRC2 DRD1 DRD4 DST DUSP14 EBF1 ECHDC3 EDN3 EDNRB EFS EIF5A2 ELAVL2 ELMO1 EN1 ENTPD5 EPHA10 EPHA5 EPHA8 EYA4 F2R FADS2 FAM43B FBXL16 FBXO27 FERD3L FEZF2 FGF10 FGF3 FKBP1B FLRT2 FOXA3 FOXB1 FOXE1 FOXF2 FOXG1 FRZB FSCN1 FZD2 GABBR2 GABRA4 GABRB1 GAD2 GALR1 GATA4 GCM2 GJD2 GLDC GLT1D1 GNB4 GNG4 GPC6 GPR6 GPX7 GREM1 GRIA4 GRIK3 GRK2 GRM1 GRM6 GRM7 GRP GSC GSX1 GUCY2D GYPC H3C12 H3C4 H4C11 H4C12 H4C4 H4C6 HAAO HAND2 HBQ1 HCN1 HCN2 HCRTR2 HDAC5 HIC1 HLA-A HLA-G HLF HNF1B HOXA11 HOXB4 HOXB5 HOXC9 HPDL HPSE2 HS3ST3A1 HSD17B14 HTR1B HTR4 IRF4 IRF8 ISL1 ITGA4 ITGA8 ITGB5 ITPKB JAM2 JAM3 KANK4 KCNA1 KCNA4 KCNA6 KCNB2 KCNC3 KCNC4 KCNJ2 KCNK9 KCNMA1 KCNQ2 KCNQ3 KCNQ5 KHDRBS2 KIF5A KIRREL2 KISS1R KL KLF11 KLK10 KMT2C KNL1 LAMA2 LHX1 LHX5 LIMK1 LMX1A LPIN2 MAP2K2 MAP3K20 MEGF10 MFSD1 MGAT5B MICU3 MKX MMP25 MOB3C MPLKIP MPP2 MT1E MT1H MYADM MYEF2 MYO3A MYOD1 NCAM2 NECAB2 NEFH NEFL NEFM NEUROD1 NEUROG1 NID2 NKX2-2 NKX3-2 NKX6-2 NMBR NOS1 NOVA1 NOX4 NPPB NPR3 NPY NPY2R NR6A1 NTNG1 NTRK3 OAF OLFM1 OLIG2 OLIG3 OTP OXCT1 OXCT2 PALM2AKAP2 PANX2 PAQR9 PAX7 PCDHA13 PCDHAC1 PCDHB15 PCDHB2 PCDHGA12 PCDHGB4 PCDHGB7 PCDHGC4 PCSK1 PDE1C PDE3A PDE4B PDGFD PENK PER1 PEX5L PGAM5 PGM5 PHOX2A PHYHIPL PLCB1 PODN POU3F1 POU3F3 POU4F2 POU4F3 PPFIA2 PPM1M PRDM14 PRELID3A PRKCQ PTGDR PTGIS PTGR1 PTPRN PTPRR PXDC1 PXDN QRFPR RAB31 RAC3 RAMP2 RASGRF2 RASSF1 RAX RBBP8 RELN REM1 RFK RFX4 RGCC RGS4 RHBDD1 RHBDL1 RHOF RIC3 RND2 RNLS RPL39L RPP25 RSPH9 RSPO2 RUNX3 RXFP3 RYR2 SALL1 SALL3 SCARF2 SERPING1 SFRP2 SFRP4 SIX6 SLC13A5 SLC18A3 SLC22A16 SLC2A14 SLC32A1 SLC33A1 SLC35F3 SLC38A4 SLC5A8 SLC6A15 SLC6A2 SLC6A3 SLC9A3 SLIT2 SLITRK1 SMO SMOC2 SNAP25 SORCS3 SOX11 SOX14 SPAG6 SPARC SPON1 SSBP3 SST ST6GALNAC5 ST8SIA1 ST8SIA5 STOM STXBP6 SUMO3 SV2A SYDE1 SYT6 TAMALIN TBCD TBX20 TBX5 TBXT TCERG1L TCF4 TCF7L1 TCP11L1 TERT TET1 THY1 TIAM1 TLX3 TMEFF2 TMEM106A TMEM74 TNFRSF11B TRAF3 TRH TRIM58 TRPA1 TRPC1 TRPV4 TTYH1 TWIST1 UCHL1 UGDH UTF1 UTP25 VAV3 VAX1 VGF VGLL2 VILL VIM VIPR2 VSX1 VSX2 WFDC2 WNK2 WNT2 WRAP73 ZAR1 ZDHHC1 ZFP41 ZFP42 ZNF154 ZNF354C ZNF501 ZNF551 ZNF560 ZNF577 ZNF580 ZNF606 ZNF667 ZNF671 ZSCAN12
Column: epi-9-760-s02.xls-HGS_vs_NU-SYMBOL

Genes (434): ACTL6B ADAMTS18 ADAMTSL3 ADCY1 ADCY4 ADCY8 ADCYAP1 ADD2 ADHFE1 ADRA1A ALDH1A2 ALDH1A3 ALDOC ALOX15 ALPL ALX4 ANKRD45 AOX1 APBA1 ARHGEF2 ARHGEF25 ATP10A ATP6V0C B3GAT1 B3GNT6 BARHL2 BCL2 BMAL1 BMP7 BNIP3 BRSK2 C1QTNF1 CA3 CACNA1A CACNA1C CACNA1G CACNB2 CADPS CAPS2 CARTPT CBLN4 CCDC178 CCDC57 CCK CCNA1 CCND2 CD109 CD200 CD38 CD70 CD8B CDO1 CFAP418 CFAP46 CGAS CHAF1B CHAT CHD5 CHGB CHODL CIART CKB CLIP4 CNTNAP2 COL12A1 COL15A1 COL4A1 COLEC12 CPNE8 CPXM1 CRH CRHR2 CRMP1 CTTNBP2 CUX2 CXCL2 CXCL3 CYB5D1 CYP1B1 CYYR1 DCC DHCR24 DKK2 DKKL1 DLEC1 DLK1 DMC1 DMRT1 DNM3 DPYS DRC2 DRD1 DRD4 DSG2 DZIP1 EBF1 ECHDC3 EDNRB EFS EIF5A2 ELAVL2 ELMO1 ELOVL2 EMILIN2 EN1 ENKD1 ENTPD5 EPHA10 EPHA5 EPHB1 EYA4 F2R FAM43B FERD3L FEZF2 FGF10 FGF3 FHIT FKBP1B FLT3 FOXB1 FOXE1 FOXF2 FOXG1 FSCN1 FZD2 GABBR2 GABRA4 GABRB1 GAD2 GALR1 GAS7 GATA4 GATA5 GCM2 GFPT2 GJD2 GLDC GLRA3 GLT1D1 GNB4 GNG4 GPC6 GPHN GPR6 GPX3 GPX7 GREM1 GRIA4 GRM1 GRP GSC GSC2 GSTO2 GSX1 GYPC H3C12 H3C4 H4C11 H4C12 H4C6 H4C8 HAND2 HBQ1 HCN1 HCRTR2 HHEX HLA-G HLF HOXA11 HOXA7 HOXA9 HOXB4 HOXB5 HOXC11 HOXC9 HPSE2 HS3ST3A1 HTR4 IGF2BP3 IRF4 IRF8 ISL1 ITGA8 ITPKB JAM2 JAM3 KANK1 KCNA1 KCNA4 KCNA6 KCNB2 KCNC2 KCNC3 KCNC4 KCNJ2 KCNK9 KCNMA1 KCNQ2 KCNQ3 KCNQ5 KCNS2 KHDRBS2 KLF11 KMT2C KNL1 LATS2 LHX5 LIN28A LIN9 LMX1A LPIN2 MAP2K2 MAPK8IP1 MEGF10 MICU3 MKX MLF1 MPLKIP MPP2 MT1E MT3 MYADM MYEF2 MYO3A MYOD1 NBPF3 NCAM2 NECAB2 NEFH NEFM NEUROD1 NEUROG1 NID2 NKX2-2 NKX2-5 NKX3-2 NKX6-2 NOS1 NOVA1 NOX4 NPR3 NPY NPY2R NR6A1 NRN1 NRSN2 NT5E NTNG1 NTRK3 OAT ODAD2 OLFM1 OLIG2 OLIG3 OTP OXCT2 OXTR PALM2AKAP2 PAQR9 PAX7 PCDHA13 PCDHAC1 PCDHB15 PCDHB2 PCDHGA12 PCDHGB4 PCDHGB7 PCDHGC4 PCSK1 PDE1C PDZRN3 PEG10 PENK PEPD PER1 PEX5L PGAM5 PHOX2A PHOX2B PHYHIPL PITX2 PLCB1 PNMA1 PODN PODXL2 POU3F1 POU3F3 POU4F1 POU4F2 POU4F3 PPM1M PRDM14 PRKCQ PRMT8 PRSS35 PTGDR PTGFR PTGR1 PTPRN PTPRR PXDC1 PXDN PYGO1 QRFPR RAB31 RAC3 RAMP2 RARRES1 RASGRF2 RAX RBP1 RECK RFX4 RGCC RHBDD1 RHCG RHOBTB1 RHOV RIMS4 RNLS RPL39L RSPH9 RSPO2 RUNX3 RXFP3 RXRG RYR2 SALL1 SALL3 SATB2 SCARF2 SCGB3A1 SCUBE3 SELENON SERPING1 SFRP2 SFXN3 SIX6 SLC13A5 SLC16A12 SLC19A3 SLC22A16 SLC2A14 SLC32A1 SLC35F3 SLC5A8 SLC6A15 SLC6A3 SLC9A3 SLIT2 SLITRK1 SLITRK5 SMO SMOC1 SMOC2 SNAP25 SNCA SNCAIP SORCS3 SOX11 SOX14 SPAG6 SPARC SPOCK2 SPON1 ST6GALNAC5 ST8SIA1 ST8SIA5 STAC2 STXBP6 SULT1A3 SYDE1 SYNM SYT5 SYT6 TBX20 TBX5 TBXT TCERG1L TCF4 TCF7L1 TCP11L1 TERT TET1 THY1 TLX3 TMEFF2 TMEM106A TMEM74 TRH TRIM58 TRPA1 TRPC1 TRPC4 TTYH1 TWIST1 TYW3 UCHL1 UGDH UPF3A UTF1 VAV3 VAX1 VGF VGLL2 VILL VIM VIPR2 VSX1 VSX2 WDR17 WHRN WNK2 WNT2 WRAP73 WT1 ZAR1 ZDHHC1 ZEB2 ZFP41 ZFP42 ZIC2 ZNF154 ZNF285 ZNF287 ZNF354C ZNF560 ZNF577 ZNF667 ZNF671 ZPR1 ZSCAN12 ZSCAN29
Column: epi-9-760-s02.xls-LGS_vs_NU-SYMBOL

Genes (454): ABCC8 ACHE ACTL6B ADAM19 ADAMTS10 ADAMTS18 ADAMTSL3 ADARB2 ADCY4 ADCY5 ADCY8 ADCYAP1 ADD2 ADGRA2 ADHFE1 ADRA1A ADRB3 AGTR1 AJAP1 ALDH1A3 ALOX15 ALPL ALX4 ANKRD45 ANXA5 AOX1 APC ARHGEF2 ARHGEF25 ATP10A ATP5MC2 ATP6V0C B3GAT1 B3GNT6 BARHL2 BCL2 BDNF BMAL1 BNC1 BRSK2 BTBD10 C1QTNF1 C1QTNF5 CA3 CACNA1A CACNA1C CACNA1G CACNB2 CADPS CARTPT CBLN4 CCDC178 CCDC181 CCDC38 CCDC57 CCDC8 CCK CCNA1 CCND2 CD109 CD200 CD38 CD70 CD9 CDH6 CDO1 CFAP100 CFAP418 CFAP46 CHAT CHCHD10 CHID1 CHODL CHRFAM7A CIMAP3 CKB CNN1 CNTN1 CNTNAP2 COL11A1 COL12A1 COL15A1 COL4A1 COLEC12 CPNE8 CPT1C CPXM1 CRHR2 CSMD3 CTNNA2 CXCL2 CXCL3 CXCL5 CYP1B1 CYP4X1 CYYR1 DCC DKK2 DLK1 DMC1 DMRT1 DPYS DRC2 DRD1 DRD4 DST DUSP15 EBF1 ECHDC3 EDN3 EDNRB EIF5A2 ELAPOR1 ELMO1 EN1 ENTPD5 EPHA10 EPHA5 ETV1 EYA4 F2R F3 FADS2 FAM43B FBXL16 FERD3L FEZF2 FGF10 FGF3 FKBP1B FLRT2 FOXB1 FOXE1 FOXF2 FOXG1 FRZB FSCN1 FZD10 FZD2 GABBR2 GABRA4 GABRB1 GAD2 GALR1 GATA4 GCM2 GJD2 GLT1D1 GNB4 GNG4 GPC6 GPR6 GPX7 GREM1 GRIA4 GRIK3 GRK2 GRM1 GRM6 GRM7 GRP GSC GSC2 GSX1 GUCY2D GYPC H3C12 H3C4 H4C11 H4C12 H4C4 H4C6 H4C9 HAAO HAND2 HBQ1 HCN1 HCN2 HCRTR2 HDAC5 HIC1 HLA-A HLA-C HLA-G HLF HNF1B HOXA11 HOXB13 HOXB5 HOXD8 HPSE2 HS3ST2 HS3ST3A1 HSD17B14 HTR1B IRF4 IRF8 ISL1 ITGA4 ITGA8 ITGB5 ITPKB JAM2 JAM3 KANK4 KCNA1 KCNA4 KCNA5 KCNA6 KCNB2 KCNC3 KCNC4 KCNJ2 KCNK9 KCNMA1 KCNQ2 KCNQ3 KCNQ5 KCNV1 KHDRBS2 KIF5A KL KLF11 KLF2 KMT2C KNL1 LAMA2 LHX1 LIMK1 LMX1A LPL LRAT LYPD5 MAP2K2 MAP3K20 MBIP MEGF10 MEGF11 MGAT5B MICU3 MKX MMP25 MOB3C MPLKIP MPP2 MSX1 MT1E MT1H MYADM MYEF2 MYO3A NAALAD2 NCAM1 NCAM2 NECAB2 NEFH NEFL NEFM NELL1 NEUROD1 NEUROG1 NEUROG3 NID2 NKX2-5 NKX3-2 NKX6-2 NMBR NOL4 NOS1 NOVA1 NOX4 NPPB NPR3 NPY NPY2R NR2E1 NR6A1 NTNG1 NTRK3 OAF OLFM1 OLIG2 OLIG3 OTOP3 OTP OXCT1 OXCT2 PALM2AKAP2 PANX2 PAQR9 PAX7 PCDHA13 PCDHAC1 PCDHB15 PCDHB2 PCDHGA12 PCDHGB4 PCDHGB7 PCDHGC4 PCSK1 PDE1C PDE4B PDGFD PENK PER1 PEX5L PHF21B PHOX2A PHOX2B PHYHIPL PLCB1 PODN POU3F1 POU3F3 POU4F2 POU4F3 PPFIA2 PPM1M PRDM14 PRKCQ PRMT8 PRRX2 PTGDR PTGIS PTGR1 PTPRN PTPRR PXDC1 PXDN QRFPR RAB31 RAMP2 RASGRF2 RASSF1 RAX RBBP8 RELN REM1 RFK RFX4 RGCC RHBDL1 RHOF RIC3 RND2 RNLS RPL39L RSPH9 RSPO2 RUNX3 RXFP3 RYR2 SALL1 SALL3 SCARF2 SCNN1B SCUBE1 SCUBE3 SERPING1 SFRP4 SIX6 SLC13A5 SLC18A3 SLC22A16 SLC2A14 SLC32A1 SLC35F3 SLC38A4 SLC5A8 SLC6A2 SLC6A3 SLC9A3 SLIT2 SLITRK1 SMO SMOC2 SNCA SNCAIP SORCS3 SOX11 SOX14 SPAG6 SPARC SPON1 SSBP3 SST ST6GALNAC5 ST8SIA1 ST8SIA5 STAR STK32B STOM STXBP6 SV2A SYDE1 SYT6 TACR3 TAMALIN TBCD TBX20 TBX5 TBXT TCERG1L TCF4 TCF7L1 TCP11L1 TERT TET1 THBS2 THY1 TIAM1 TLX3 TMEFF2 TMEM106A TMEM176A TMEM74 TNFRSF11B TRH TRIM58 TRPA1 TRPC1 TTYH1 TWIST1 UCHL1 UGDH UNC5A UPF3A UTF1 UTP25 VAV3 VAX1 VGF VGLL2 VILL VIM VIPR2 VSX1 VSX2 WNK2 WNT2 WRAP73 ZDHHC1 ZFP41 ZFP42 ZNF154 ZNF354C ZNF551 ZNF560 ZNF577 ZNF580 ZNF606 ZNF671 ZNF677 ZSCAN12
Column: epi-9-760-s02.xls-HGT1_vs_NU-SYMBOL

Genes (441): ABCC8 ACTL6B ADAMTS18 ADAMTSL3 ADCY1 ADCY4 ADCY8 ADCYAP1 ADD2 ADGRA2 ADHFE1 ADRA1A AKR7A3 ALDH1A3 ALDOC ALOX15 ALPL ALX4 ANKRD45 AOX1 APBA1 ARHGEF2 ARHGEF25 ASCL2 ATP10A ATP6V0C B3GAT1 B3GNT6 BARHL2 BCL2 BMAL1 BMP7 BMP8A BNIP3 BRINP2 BRSK2 C1QTNF1 CA3 CACNA1A CACNA1C CACNA1G CACNB2 CADPS CAPS2 CARTPT CBLN4 CCDC178 CCDC57 CCK CCNA1 CCND2 CD109 CD200 CD38 CD70 CDO1 CFAP418 CFAP46 CGAS CHAF1B CHAT CHD5 CHGB CHODL CHST3 CIART CKB CLIP4 CNTNAP2 COL12A1 COL15A1 COL4A1 COLEC12 CPNE8 CPXM1 CRH CRHR2 CRMP1 CTTNBP2 CUX2 CXCL2 CXCL3 CYB5D1 CYP1B1 CYP4X1 CYYR1 DCC DHCR24 DKK2 DLEC1 DLK1 DMC1 DMRT1 DNAJC6 DNM3 DPYS DRC2 DRD1 DRD4 DSG2 DST EBF1 ECHDC3 EDNRB EFS EIF5A2 ELAVL2 ELMO1 ELOVL2 EMILIN2 EN1 ENKD1 ENTPD5 EPHA10 EPHA5 EPHB1 EYA4 F2R FAM43B FERD3L FEZF2 FGF10 FGF3 FHIT FKBP1B FLRT2 FLT3 FOXA3 FOXB1 FOXE1 FOXF2 FOXG1 FSCN1 FZD2 GABBR2 GABRA4 GABRB1 GAD2 GALR1 GAS7 GATA4 GATA5 GCM2 GCNT1 GFPT2 GJD2 GLDC GLRA3 GLT1D1 GNB4 GNG4 GPC6 GPHN GPR6 GPX3 GPX7 GREM1 GRIA4 GRM1 GRP GSC GSTO2 GSX1 GYPC H3C12 H3C4 H4C11 H4C12 H4C6 H4C8 HAND2 HBQ1 HCN1 HCRTR2 HLA-G HLF HOXA11 HOXA7 HOXA9 HOXB4 HOXB5 HOXC11 HOXC4 HOXC9 HPSE2 HS3ST3A1 HTR4 IRF4 IRF8 ISL1 ITGA8 ITPKB JAM2 JAM3 KANK1 KCNA1 KCNA4 KCNA6 KCNB2 KCNC2 KCNC3 KCNC4 KCNJ2 KCNK9 KCNMA1 KCNQ1 KCNQ2 KCNQ3 KCNQ5 KCNS2 KHDRBS2 KLF11 KMT2C KNL1 LATS2 LHX5 LIN28A LIN9 LMX1A LPIN2 MAP2K2 MAPK8IP1 MEGF10 MICU3 MKX MPLKIP MPP2 MT1E MT3 MYADM MYEF2 MYO3A MYOD1 NBPF3 NCAM2 NECAB2 NEFH NEUROD1 NEUROG1 NID2 NKX2-2 NKX3-2 NKX6-2 NOS1 NOVA1 NOX4 NPR3 NPY NPY2R NR6A1 NRN1 NRSN2 NTNG1 NTRK3 OAT ODAD2 OLFM1 OLIG2 OLIG3 OTP OXCT2 OXTR PALM2AKAP2 PAQR9 PAX7 PCDHA13 PCDHAC1 PCDHB15 PCDHB2 PCDHGA12 PCDHGB4 PCDHGB7 PCDHGC4 PCSK1 PDE1C PDE4B PDZRN3 PEG10 PENK PEPD PER1 PEX5L PGAM5 PHOX2A PHYHIPL PITX2 PLCB1 PNMA1 PODN PODXL2 POU3F1 POU3F3 POU4F1 POU4F2 POU4F3 PPM1M PRDM14 PRKCQ PRMT8 PRSS35 PTGDR PTGFR PTGR1 PTPRN PTPRR PXDC1 PXDN PYGO1 QRFPR RAB31 RAC3 RAMP2 RARRES1 RASGRF2 RASSF1 RAX RBP1 RECK RFX4 RGCC RHBDD1 RHCG RHOBTB1 RHOV RIC3 RNLS RPL39L RSPH9 RSPO2 RUNX3 RXFP3 RXRG RYR2 SALL1 SALL3 SATB2 SCARF2 SCGB3A1 SCUBE3 SELENON SERPING1 SFRP2 SFXN3 SHF SIX6 SLC13A5 SLC16A12 SLC19A3 SLC22A16 SLC2A14 SLC2A4RG SLC32A1 SLC35F3 SLC5A8 SLC6A15 SLC6A3 SLC7A10 SLC7A8 SLC9A3 SLIT2 SLITRK1 SLITRK5 SMCR8 SMO SMOC2 SNAP25 SNCA SNX9 SORCS3 SOX11 SOX14 SPAG6 SPARC SPOCK2 SPON1 SST SSTR2 ST6GALNAC5 ST8SIA1 ST8SIA5 STAC2 STXBP6 SULT1A3 SYDE1 SYNM SYT5 SYT6 TBX20 TBX5 TBXT TCERG1L TCF4 TCF7L1 TCP11L1 TERT TET1 THY1 TLX3 TMEFF2 TMEM106A TMEM74 TRH TRIM58 TRPA1 TRPC1 TRPC4 TTYH1 TWIST1 TYW3 UCHL1 UGDH UTF1 VAV3 VAX1 VGF VGLL2 VILL VIM VIPR2 VSX1 VSX2 WHRN WNK2 WNT2 WRAP73 WT1 ZAR1 ZDHHC1 ZEB2 ZFP41 ZIC2 ZNF154 ZNF287 ZNF354C ZNF560 ZNF577 ZNF667 ZNF671 ZPR1 ZSCAN12 ZSCAN29
Column: epi-9-760-s02.xls-OSF_vs_NU-SYMBOL

Genes (14): AFF2 ARSD BEX1 GPRASP2 GRIA3 HTR2C KLHL34 MAP7D2 POU3F4 SLC7A3 SLITRK4 SOX3 TMEM47 WNK3
Column: epi-9-760-s02.xls-X_chr-SYMBOL

Genes (141): ACTL7B ACY1 ADAM2 ADRA1B AHRR AMPH ANKRD7 ANP32D AQP12A ASZ1 ATAD3C ATP10A ATP2B2 ATP5MF B3GALT1 BHLHA15 C1orf56 CABP4 CALHM1 CALML5 CALN1 CARD14 CDX1 CETN1 CFAP46 CFC1 CGNL1 CHRM4 CLK1 CNDP1 COX8C CRYGA CSH2 CXCR5 DBH DCAF4L2 DMRTB1 DNAJC5G DPEP3 EBPL FAM107B FCGR2A FFAR1 FFAR2 FTMT FUOM GARIN3 GDPD3 GIMAP7 GP5 GPHRA GPR19 GPR35 GPT GRK1 GRK7 H2AC1 HAL HAT1 HAUS4 HELZ2 HRH2 HTR3C HTRA3 INSL6 JAKMIP3 KALRN KAT2A KCNH5 KCNJ12 KIF3B KLF17 KRT36 LILRA5 LILRB4 LIM2 LIPH LPAR3 LRFN4 LZTS1 MAGEL2 MAPK4 MCM5 MIIP MORC1 MYOZ1 NAA16 NACA2 NDUFA13 NLRP4 NME8 NPRL3 NRXN1 OCM OR2L13 OR2V2 PHYHD1 PKDREJ PNLDC1 PPM1G PPP2R2A PRKACG PTPN18 RAB17 RAX2 RCN3 REDIC1 RPL13A RPL3L S100A11 SCNN1A SCTR SLC22A16 SLC22A2 SLC35C1 SNRPD1 SOST SOX30 SPATA22 SPO11 SYNE3 TACR2 TAL2 TBPL2 TBX10 TEKT2 TERB2 TEX35 TIAM2 TMEM61 TPCN2 TPSD1 TRH TRIM14 TRIM60 TSHZ3 TULP2 UBE2U USP29 VWA7 ZNF558
Column: epi-9-760-s05.xls-Sheet1-SYMBOL

Paper: PMC4063835 (part 2 of 2)
